Gene lists read by software from the paper's tables and supplementary files (Rummagene). Names were converted to human gene symbols, whatever the organism studied; row order is not kept.

Genes (2032): AAR2, AASS, ABCA1, ABCA13, ABCC10, ABHD12B, ABHD15, ABHD3, ABHD4, ABT1, ACAP1, ACLY, ACP3, ACP4, ACSL3, ACSL4, ACSL5, ACSM3, ACSS2, ACTA1, ACTB, ACTR3C, ADA, ADA2, ADAM19, ADAMTS14, ADAMTS15, ADAMTS2, ADAMTS9, ADAMTSL5, ADAT3, ADD3, ADGRF1, ADGRF4, ADH7, ADM2, ADPRM, ADPRS, ADSL, AEN, AFG1L, AFTPH, AGO1, AGR2, AHNAK2, AIMP2, AJUBA, AK6, AK9, AKAP13, AKAP7, ALDH1A1, ALDH1B1, ALDH8A1, ALDOC, ALKBH2, ALKBH4, ALOX12B, ALOX15B, ALOX5, ALOX5AP, AMBRA1, AMH, AMIGO2, ANAPC10, ANGPT2, ANKDD1B, ANKHD1, ANKK1, ANKRD36C, ANKRD52, ANKRD53, ANO5, ANXA10, ANXA2R, ANXA9, AOAH, AOC1, AOC3, AOX1, AP5B1, AP5S1, APCDD1L, APLN, APOBEC3A, APOBEC3B, APOBEC3G, APOLD1, APPL1, AQP6, ARC, AREG, ARFGAP3, ARFGEF2, ARG2, ARHGAP12, ARHGAP18, ARHGAP24, ARHGAP25, ARHGAP26, ARHGAP28, ARHGAP29, ARHGAP5, ARHGEF3, ARHGEF37, ARHGEF9, ARID4A, ARID4B, ARK2N, ARL17B, ARL4D, ARL5B, ARL8A, ARMC5, ARNT2, ARPIN, ARSD, ARSK, ASPG, ASPRV1, ATAD3B, ATAD5, ATF2, ATF5, ATOSA, ATOSB, ATP13A5, ATP5ME, ATP6V1B1, ATP8A2, ATP8B1, ATPSCKMT, ATXN10, AUH, AVIL, B3GALT6, B3GNT2, B3GNT4, B3GNT7, B4GALT4, BAG5, BAHCC1, BAIAP2L2, BCDIN3D, BCL2A1, BCL2L14, BEND7, BET1, BGN, BHLHE40, BHLHE41, BICRAL, BIRC3, BLCAP, BLNK, BLTP2, BLTP3B, BMAL1, BMP3, BNIP1, BNIP3, BORA, BORCS8, BORCS8-MEF2B, BPIFB1, BRME1, BSN, BTBD16, BTBD19, BTG3, BTN2A1, BYSL, C10orf105, C10orf67, C11orf68, C11orf91, C11orf96, C12orf76, C14orf119, C14orf132, C15orf62, C17orf67, C19orf25, C19orf47, C1GALT1, C1QTNF1, C1QTNF12, C1orf116, C1orf162, C1orf174, C1orf210, C1orf216, C1orf53, C1orf74, C20orf204, C22orf15, C22orf23, C2CD4C, C2orf15, C2orf42, C3, C6orf136, C8orf58, C9orf40, C9orf85, CA12, CA3, CA7, CA9, CACNA1A, CACNG6, CACNG8, CAD, CADPS2, CALB1, CALB2, CALHM3, CALML5, CAMK1G, CAMK2A, CAMK2B, CAMK2G, CAMK4, CAMLG, CAPN14, CARD9, CASP14, CASP9, CASTOR1, CAVIN2, CAVIN3, CBX5, CBX6, CCDC116, CCDC121, CCDC186, CCDC28A, CCDC3, CCDC33, CCDC61, CCDC71, CCDC78, CCDC80, CCDC83, CCL20, CCL26, CCL4L2, CCN1, CCNG1, CCNG2, CCNK, CCNO, CCSER2, CD46, CD5, CD70, CD86, CDC25B, CDC42EP5, CDH16, CDH5, CDH8, CDHR4, CDK17, CDK19, CDK5RAP3, CDK7, CDKN1C, CDKN2D, CDR2, CDS1, CDYL, CEACAM5, CEACAM6, CEACAM7, CECR2, CELF4, CEND1, CENPB, CENPC, CENPW, CEP170, CEP44, CEP70, CERK, CES4A, CFAP157, CFAP44, CFAP45, CFH, CFI, CGB7, CH25H, CHAC1, CHAC2, CHD9, CHMP6, CHN1, CHRNA10, CHRNE, CHST11, CHST7, CHTF8, CIMAP1C, CIRSR, CKB, CKLF, CKMT1A, CLBA1, CLCA4, CLCN1, CLCN6, CLDN12, CLDN17, CLDN6, CLDND2, CLEC2B, CLINT1, CLK2, CLK4, CLMN, CLN6, CLP1, CLSPN, CLTCL1, CLTRN, CMTM6, CMTM8, CNGB1, CNIH2, CNNM1, CNNM2, CNNM4, CNOT4, CNTN4, CNTNAP3C, COA4, COG8, COL20A1, COL2A1, COL4A4, COL5A3, COL7A1, CPA4, CPEB3, CPLANE2, CPNE5, CPSF6, CRACDL, CRCT1, CREB5, CREBRF, CREG2, CRISPLD2, CRTC2, CRY1, CRYBB3, CRYGS, CSF1, CSF3, CSGALNACT2, CSKMT, CSNK1G3, CSPG4, CSRNP1, CSTF2T, CTC1, CTDSP1, CTSS, CTSV, CTSW, CTTNBP2NL, CXADR, CXCL1, CXCL14, CXCR2, CXXC5, CXorf49, CYB561D1, CYB561D2, CYB5R2, CYBC1, CYP11A1, CYP1A1, CYP24A1, CYP26A1, CYP2D6, CYP2S1, CYP4B1, CYP51A1, CYREN, CYRIA, DAPK1, DAPK2, DAPL1, DAPP1, DBF4, DBNL, DBP, DCAKD, DDIT4, DDIT4L, DDTL, DDX17, DDX28, DDX56, DEFB1, DEFB4A, DENND1B, DENND1C, DENND4C, DGCR8, DHCR7, DHDH, DHODH, DHPS, DHRS1, DHRS3, DHRS9, DHX34, DISP2, DKC1, DKK1, DLC1, DLG2, DLL4, DLX5, DMBX1, DMD, DNAJB1, DNAJB9, DNAJC14, DNAJC30, DNASE1, DNASE1L2, DNMBP, DOCK4, DOCK8, DOK3, DOLK, DPEP2NB, DPH2, DQX1, DRC2, DRP2, DSC2, DSE, DSG1, DSG4, DSP, DTX2, DUSP1, DUSP16, DUSP4, DUSP6, DUSP7, DYNLT4, DYRK2, E2F5, EBF1, ECHDC3, ECM1, EDA, EDAR, EDN1, EDNRA, EEA1, EEF1AKMT4, EEF2KMT, EFCAB14, EFNB2, EGFL6, EGR2, EGR3, EID2, EID3, EIF1B, EIF2A, EIF2AK3, EIF3C, EIF4A2, EIF5, EIF5AL1, ELAC1, ELAPOR2, ELAVL2, ELAVL3, ELF1, ELF3, ELFN2, ELK3, ELMOD1, ELOVL4, ELOVL5, EMC2, EMG1, EMP1, EMSY, ENC1, ENTPD8, ENTREP1, EPB41, EPC1, EPPK1, EPS8, ERBIN, ERCC6, ERG28, ERO1B, ERVK3-1, ERVMER34-1, ESCO1, ESM1, ESR2, ESRRG, ESX1, ETV7, EXO5, EXOC3L4, EXOC8, EXOSC2, EXOSC4, EXOSC6, EYA2, F3, F8A1, FADD, FAM107B, FAM110C, FAM111B, FAM117A, FAM131B, FAM133B, FAM13B, FAM168B, FAM171B, FAM209B, FAM221A, FAM25C, FAM25G, FAM3C, FAM89B, FAM8A1, FARP1, FARSA, FASN, FAT1, FAXDC2, FBLL1, FBN2, FBXL18, FBXL5, FBXO32, FBXO41, FCHSD2, FDFT1, FDXACB1, FEM1A, FEN1, FERMT2, FFAR2, FGD3, FGD4, FGD6, FGF17, FGF19, FIGN, FIZ1, FJX1, FLG, FLI1, FLRT2, FLRT3, FLVCR2, FMC1, FMNL3, FMO1, FMO2, FMO3, FMO4, FNDC3A, FOLR3, FOSL1, FOXA2, FOXD4L1, FOXE1, FOXF1, FOXJ1, FOXK2, FOXN1, FOXN2, FOXRED2, FRK, FRMD3, FRMD4B, FRMD8, FSCN2, FST, FSTL3, FSTL4, FTCD, FTSJ3, FUS, FUT2, FUT3, FUT8, FXYD3, FXYD7, FYB1, FZD10, FZD2, GABARAP, GABARAPL1, GABRB2, GABRP, GAD1, GADD45G, GALM, GALNT12, GALNT3, GALR2, GAREM1, GAS2L2, GAST, GATA3, GATAD1, GATD1, GBP2, GBP3, GBP4, GCH1, GCLM, GCNT1, GCNT3, GCOM1, GDF15, GDPD2, GEM, GEMIN4, GEMIN7, GEN1, GGT6, GHDC, GIGYF1, GINS1, GJA1, GJA4, GJB2, GJB3, GJB4, GJB5, GJB6, GKAP1, GLIS2, GLUL, GNA13, GNAL, GOLGA8A, GOLGA8G, GOLPH3L, GPATCH4, GPBP1, GPCPD1, GPER1, GPR137B, GPR141, GPR15LG, GPR37, GPR50, GPR84, GPRASP1, GPRASP2, GPRC5B, GPRC5C, GPRIN2, GPRIN3, GPT, GPX3, GPX8, GRAMD1C, GRAMD2B, GRB14, GRB7, GREP1, GRIK1, GRIN3B, GRK4, GSDMC, GTPBP2, GTPBP8, GUCA1B, GULP1, GXYLT1, GXYLT2, GZMB, GZMH, H1-0, H1-10, H2AC25, H2BC5, HABP4, HAND1, HAPLN3, HAS3, HBP1, HCAR2, HCAR3, HCFC1, HCN3, HDAC9, HDGFL3, HDIP1, HECA, HECW2, HERC2, HEY1, HEY2, HFE, HHEX, HIF1AN, HINT2, HMCN1, HMCN2, HMGB2, HMGCR, HMGCS1, HMMR, HMOX1, HMSD, HNF4G, HNRNPAB, HNRNPDL, HNRNPM, HNRNPUL2, HOXA10, HOXA4, HOXA5, HOXA9, HOXB1, HOXC10, HOXC13, HOXD9, HPS3, HPS6, HRK, HRNR, HSD11B1, HSD17B11, HSD17B12, HSD17B7, HSF2, HSP90AA1, HSPA12B, HSPA1L, HSPA6, HSPA8, HSPB3, HSPH1, HTRA1, HYAL1, ICA1, ICAM1, ID3, IDH1, IDI1, IDO1, IDS, IER5L, IFNE, IFNGR2, IFNK, IFNL1, IFRD2, IFT70A, IGF2BP3, IGFBP2, IGFL1, IGSF11, IGSF9B, IKZF2, IL13RA2, IL15, IL16, IL17C, IL20, IL23A, IL36G, IL36RN, IL38, IL6, IL7, ILDR1, INHBA, INKA1, INPP1, INPP4B, INSIG1, INTS1, INTS5, IPMK, IQANK1, IQCB1, IQCC, IRAG1, IRAG2, IRAK2, IRF1, IRGQ, IRS1, IRX1, IRX4, ISG20, ISLR, ISLR2, ITCH, ITGA2, ITGA4, ITGA6, ITPRIP, IVL, JADE3, JAZF1, JCAD, JDP2, JMJD1C, JMJD4, JMY, JRK, KATNBL1, KCND3, KCNJ14, KCNK5, KCNMA1, KCNS3, KCP, KCTD11, KCTD15, KCTD17, KDM6A, KHDC4, KIAA1614, KIAA1755, KIAA1958, KIAA2012, KIRREL1, KIZ, KLF12, KLF15, KLF3, KLF9, KLHDC7A, KLHDC7B, KLHL2, KLHL23, KLHL24, KLHL6, KLK13, KLK14, KLK4, KLK6, KLRG2, KPTN, KRT1, KRT14, KRT16, KRT17, KRT3, KRT36, KRT5, KRT6A, KRT6B, KRT6C, KRT76, KRT77, KRT80, KRT81, KRT9, KRTAP1-5, KRTAP13-2, KRTAP3-1, KRTAP3-2, KRTAP4-6, KRTDAP, KTI12, KYAT1, KYNU, L1CAM, LACTB, LAMA1, LAMA4, LASP1NB, LBR, LCA5, LCE1C, LCE1F, LCE3A, LCE3D, LCE3E, LCMT2, LCN2, LCOR, LCORL, LCP1, LDAF1, LDHA, LEKR1, LETMD1, LGALS7, LGALS7B, LGALS9, LGALS9B, LGALS9C, LGI4, LGR4, LHB, LHFPL2, LHFPL6, LHX2, LHX6, LHX9, LIFR, LIMA1, LIMK1, LIN7B, LIPA, LIPE, LIPG, LIPH, LMBRD1, LMO1, LMO2, LMO3, LMTK3, LNX1, LNX2, LOXL2, LPAR3, LPCAT4, LPIN1, LPXN, LRAT, LRATD1, LRG1, LRIG2, LRP11, LRRC4, LRRC4C, LSMEM1, LTB, LTBP3, LTBR, LTV1, LY6G5B, LY6G6C, LYN, LYNX1, LYNX1-SLURP2, LYPD1, LYPD3, LYSMD2, LYSMD3, LYSMD4, MAB21L4, MAD2L1BP, MAFB, MAFF, MAGI3, MAK16, MAMDC2, MAOB, MAP1A, MAP3K13, MAP3K14, MAP3K5, MAP3K6, MAP3K8, MAPK15, MAPK6, MARCO, MASP2, MAT2A, MATR3, MAVS, MB21D2, MBIP, MCEE, MCM3AP, MDFI, MDK, ME1, MED12L, MED18, MED26, MED7, MED9, MEGF8, MEIS3, MEPCE, MET, METTL1, MEX3B, MEX3C, MFAP3L, MFAP4, MFAP5, MFNG, MFSD8, MGAT4A, MIA2, MICA, MICALL1, MICB, MID1IP1, MID2, MIDN, MIER1, MILR1, MINDY2, MINPP1, MLC1, MLLT3, MMD, MMP1, MMP10, MMP12, MMP13, MMP24, MMP25, MMP3, MMP9, MN1, MND1, MNMIP1, MOB3A, MOCS3, MON1A, MPC2, MPIG6B, MPZL2, MRFAP1L1, MRGPRF, MRGPRX3, MRM2, MRM3, MRPL53, MRPL57, MRPS17, MRPS24, MRTO4, MSC, MSMO1, MST1, MST1R, MSTO1, MSX1, MT-CYB, MT-ND3, MTARC1, MTARC2, MTERF4, MTF2, MTHFSD, MTM1, MTUS1, MUC1, MUC16, MUC20, MUC5B, MVD, MVK, MXI1, MXRA5, MXRA8, MYB, MYC, MYD88, MYL7, MYO1G, MYOM2, MZT1, N4BP2L1, NABP1, NACAD, NAMPT, NAPSA, NAT1, NAV2, NBEAL1, NBPF20, NCBP2L, NCDN, NCEH1, NCF2, NCK1, NCOA2, NCOA5, NCOA7, NDUFA13, NDUFB1, NECTIN2, NECTIN3, NEDD4L, NEK5, NEO1, NEU3, NEURL3, NEUROD2, NFIL3, NGF, NGFR, NHLRC1, NIBAN1, NID2, NINL, NIP7, NIPAL4, NKX1-2, NKX2-8, NLRP10, NLRP7, NNAT, NOL4L, NOL6, NOL9, NOLC1, NOP16, NOP9, NOS1, NOS1AP, NOVA1, NPC1, NPFFR1, NPNT, NPR2, NPW, NPY4R, NPY4R2, NR1D1, NR1D2, NR4A1, NR4A3, NR5A2, NRCAM, NRDE2, NRG2, NRG4, NRP1, NRP2, NT5DC2, NT5DC4, NTAQ1, NTN4, NTNG2, NUDT12, NUDT17, NUDT19, NUTM2G, NXNL2, OAS1, OAT, OBSCN, OCLN, ODC1, OLFM1, OLFM2, OLFML2A, OLFML3, ONECUT3, OPA3, OR10S1, ORAI3, ORMDL2, OSBPL7, OSBPL9, OSGIN2, OSMR, OSR2, OTOP3, OTUD7A, OVOL2, OXR1, P2RY11, P2RY6, P3H4, PABIR1, PADI1, PADI3, PAGE2B, PAGR1, PAK1IP1, PAPPA, PARP16, PARS2, PAX8, PBDC1, PBX3, PCCA, PCDH7, PCDH9, PCDHGC5, PCOLCE, PCSK1, PCSK9, PCYT1B, PDE5A, PDGFA, PDGFD, PDIA5, PDK4, PDLIM1, PELI1, PELI2, PER1, PER3, PES1, PEX12, PEX13, PFAS, PFDN4, PGBD5, PGBDF, PGLYRP2, PGLYRP3, PGM2L1, PHACTR2, PHF13, PHF21A, PHF3, PHLDA3, PHLPP1, PI3, PI4K2A, PIGR, PIGW, PIH1D2, PIK3C2B, PIK3IP1, PIK3R3, PIM1, PINLYP, PIR, PITPNM3, PKD1L2, PKDREJ, PKN2, PKP2, PLA2G10, PLA2G2A, PLA2G4D, PLA2G4E, PLA2G4F, PLA2G5, PLAG1, PLAGL2, PLAT, PLCB2, PLCD4, PLCH2, PLCL1, PLCXD1, PLD4, PLEC, PLEKHA3, PLEKHA6, PLEKHF1, PLEKHH2, PLIN1, PLIN4, PLIN5, PLLP, PLPP1, PLPP3, PLXNB3, PNO1, PNPLA3, PNRC1, POC1B, PODNL1, PODXL2, POFUT3, POLK, POLR1A, POLR1C, POLR1D, POLR1G, POLR2A, POLR2L, POLR3H, POLR3K, POMGNT2, POMK, POP1, POU2AF1, POU2AF3, POU3F1, PPAN, PPARGC1A, PPFIA3, PPFIA4, PPIAP40, PPIF, PPIL6, PPM1H, PPP1CC, PPP1R10, PPP1R18, PPP1R27, PPP3CC, PPRC1, PPTC7, PRC1, PRDM1, PRDM10, PRELID2, PRKCE, PRKCG, PRKCH, PRMT2IP, PRMT6, PRMT8, PROB1, PRODH, PROSER2, PROSER3, PROX1, PRPH, PRPH2, PRR22, PRR9, PRRT1, PRSS22, PRSS8, PRUNE2, PRXL2A, PSAPL1, PSD3, PSG1, PSG6, PSG7, PSKH1, PSMB10, PSPN, PSRC1, PSTPIP1, PSTPIP2, PTCD1, PTEN, PTGER1, PTGER4, PTGES, PTGS1, PTGS2, PTHLH, PTK2, PTK2B, PTN, PTP4A1, PTP4A2, PTPN12, PTPN22, PTPRD, PTPRE, PTPRK, PTPRR, PTPRZ1, PTRH2, PWWP3B, PXK, PXMP4, PXYLP1, PYCR3, PYGB, PYGM, PYY, RAB12, RAB26, RAB30, RAB33B, RAB36, RAB3A, RAB3D, RAB44, RAB7B, RAB8B, RAB9A, RABGGTB, RAD51AP2, RAET1L, RAN, RANBP9, RAPGEF5, RAPH1, RAPSN, RARB, RASSF10, RASSF2, RASSF3, RASSF5, RBBP8NL, RBKS, RBM15, RBM15B, RBM45, RBM47, RBMS3, RBPMS, RCAN1, RCOR3, RDH12, RDH13, RDH16, REEP1, REM2, REPS2, REV1, RFFL, RFXAP, RGCC, RGS16, RGS17, RGS3, RHBDL1, RHCG, RHOV, RHPN2, RIBC2, RICTOR, RILPL2, RIMS3, RIOK3, RIPK1, RIPK2, RIPK3, RMC1, RNF103-CHMP3, RNF13, RNF138, RNF139, RNF144B, RNF149, RNF151, RNF169, RNF19B, RNF2, RNF224, RNF227, RNF32, RNF38, RNF39, RORA, RORB, RP2, RPE65, RPL17, RPL7L1, RPP14, RPP38, RPS10, RPTN, RPUSD2, RRP9, RSF1, RSPRY1, RSRC1, RTKN, RTKN2, RTL10, RTL6, RTN4R, RTN4RL2, RTP4, RUMY1, RUMY2, RUMY3, RUMY4, RUNX2, RYBP, S100A3, S1PR4, S1PR5, SAA2, SAA2-SAA4, SAA4, SALL4, SAMD12, SAMD8, SAMTOR, SARNP, SARS2, SASH1, SAT1, SAT2, SBF1, SBF2, SBSN, SC5D, SCAPER, SCARA5, SCD5, SCEL, SCGB1A1, SCML1, SCN9A, SCNN1A, SCNN1G, SCUBE1, SDCBP, SDR42E1, SEC24A, SEC24B, SEC24D, SELENOP, SELPLG, SEMA3A, SENP7, SENP8, SERF1B, SERPINB1, SERPINB10, SERPINF1, SERTAD1, SERTAD3, SESN1, SETD7, SETDB2, SETMAR, SF3B4, SFN, SFT2D2, SFTPD, SFXN2, SGK2, SGO1, SGTB, SH2B2, SH2B3, SH2D3A, SH2D5, SH3BP5L, SH3RF1, SH3TC2, SHB, SHC4, SHOC1, SIDT1, SINHCAF, SIPA1, SIPA1L1, SIPA1L2, SIRPB2, SIX2, SKAP2, SLAIN1, SLAMF9, SLC11A1, SLC11A2, SLC12A6, SLC13A4, SLC15A3, SLC16A1, SLC16A13, SLC16A14, SLC16A7, SLC1A2, SLC20A1, SLC22A17, SLC22A5, SLC25A28, SLC25A30, SLC25A36, SLC25A40, SLC25A45, SLC26A9, SLC27A4, SLC2A12, SLC2A3, SLC2A4, SLC30A3, SLC35A5, SLC35B3, SLC35B4, SLC35D1, SLC35D2, SLC35E1, SLC35G3, SLC37A2, SLC38A2, SLC38A4, SLC38A7, SLC39A10, SLC39A2, SLC41A2, SLC52A1, SLC5A5, SLC67A2, SLC6A20, SLC71A1, SLC9A2, SLC9A3, SLC9A9, SLIT1, SLMAP, SLPI, SLURP2, SMAD3, SMAD6, SMAP1, SMCO4, SMIM28, SMIM3, SMNDC1, SMPD3, SNAI3, SNAPC1, SNAPC2, SNAPC3, SNORC, SNRNP35, SNRNP48, SNTG1, SNX16, SOBP, SORBS1, SOX4, SOX7, SP140L, SP5, SPATA13, SPATA2, SPATS2L, SPDYE1, SPDYE6, SPEF1, SPICE1, SPINDOC, SPINK6, SPINT1, SPNS2, SPOCD1, SPON1, SPON2, SPOPL, SPRN, SPRR1B, SPRR2A, SPRR2B, SPRR2D, SPRR2E, SPRR2F, SPRR4, SPRR5, SPRY2, SPRY4, SPRYD4, SPTBN2, SPTBN5, SQLE, SQSTM1, SREBF1, SRGAP2, SRGAP2B, SRGAP2C, SRI, SRM, SRMS, SRPX2, SRRD, SRSF1, SSC4D, SSPN, STARD3NL, STARD4, STARD7, STC2, STEAP4, STK17B, STK3, STK39, STRA6, STX1A, SUCO, SULF1, SUN3, SURF6, SUSD2, SUSD6, SUV39H1, SWAP70, SYDE2, SYF2, SYN1, SYNE1, SYNJ1, SYNRG, SYT1, SYT5, SYTL2, SZT2, TAF11L11, TAF1A, TAF1D, TAGLN, TANC1, TANGO2, TANK, TASP1, TBC1D1, TBC1D10A, TBC1D15, TBC1D16, TBC1D23, TBC1D8, TBC1D9, TBPL1, TC2N, TCAF2, TCEAL9, TCF23, TCP11L2, TCTA, TEC, TEF, TEKT3, TEKTIP1, TENT5B, TERF2IP, TESK2, TEX22, TFAP2B, TFAP2D, TFCP2L1, TFPI2, TGFB2, TGM1, TGM2, TGM5, TH, THAP7, THBS1, THEM5, THEMIS2, THSD7A, THTPA, THUMPD2, TIGD6, TIMM8B, TINAGL1, TIPARP, TIRAP, TJP3, TLCD2, TLCD3A, TLE4, TLK2, TLN2, TLNRD1, TLR3, TLR6, TMBIM1, TMC5, TMCC1, TMED6, TMEM115, TMEM135, TMEM150A, TMEM156, TMEM161B, TMEM167B, TMEM171, TMEM176A, TMEM176B, TMEM177, TMEM182, TMEM185A, TMEM185B, TMEM186, TMEM200A, TMEM203, TMEM240, TMEM243, TMEM263, TMEM269, TMEM39A, TMEM40, TMEM41B, TMEM52, TMEM52B, TMEM79, TMEM86B, TMEM88, TMEM95, TMF1, TMIGD1, TMPRSS5, TMPRSS9, TMT1A, TMTC2, TNF, TNFAIP2, TNFAIP8, TNFRSF11B, TNFRSF12A, TNFRSF18, TNFSF10, TNFSF9, TNK1, TNNI1, TNS4, TOB2, TOE1, TONSL, TOPORS, TOX2, TP53BP2, TP53I11, TP53I3, TP53RK, TPCN2, TPK1, TPPP3, TPRA1, TRAF3IP3, TRAFD1, TREX2, TRIB1, TRIM11, TRIM21, TRIM23, TRIM25, TRIM31, TRIM56, TRIM6, TRIP10, TRIQK, TRMT10C, TRMT5, TRMT6, TRMT61A, TRPC1, TRPV1, TRPV6, TSC22D1, TSC22D3, TSHZ2, TSPAN15, TSPAN32, TSPAN5, TSSC4, TTBK2, TTC33, TTC34, TTC39C, TTC9, TTC9C, TTK, TTN, TTPAL, TUBA1A, TUBA1B, TUBA1C, TUBA4A, TUBA4B, TUBB2A, TUBB2B, TUBB4B, TUBB6, TUBG1, TULP1, TWNK, TXLNA, TXNDC16, TXNIP, TYW2, TYW3, TYW5, UBALD1, UBAP1, UBAP1L, UBC, UBE2B, UBE2D1, UBE2H, UBE2J1, UBE2W, UBIAD1, UBTD1, UBTF, UCN2, UFSP1, UGCG, UGT1A3, UGT1A4, UGT1A5, UHRF1, ULBP3, UMPS, UNC119B, UPK2, UPK3B, UQCC4, USH1G, USP22, USP3, USP31, USP43, USP6NL, UTP3, UVRAG, VAPB, VEZT, VGLL3, VNN1, VPS26C, VPS37D, WASL, WDCP, WDFY1, WDR35, WDR5, WDR53, WFDC12, WFDC5, WHAMM, WIPI1, WNT16, WNT5B, WNT7B, WWC2, XBP1, YAE1, YAF2, YBX2, YEATS4, YJEFN3, YPEL2, YPEL3, ZBED1, ZBED11, ZBED2, ZBED4, ZBED8, ZBED8L, ZBTB10, ZBTB18, ZBTB32, ZBTB42, ZBTB44, ZC2HC1C, ZC3H10, ZC3H4, ZCCHC3, ZCCHC7, ZDHHC11, ZFAND3, ZFP3, ZFP41, ZFP42, ZFTA, ZKSCAN1, ZMYM5, ZNF106, ZNF121, ZNF132, ZNF181, ZNF189, ZNF2, ZNF200, ZNF202, ZNF227, ZNF25, ZNF264, ZNF268, ZNF273, ZNF277, ZNF287, ZNF302, ZNF304, ZNF322, ZNF324, ZNF37A, ZNF408, ZNF416, ZNF419, ZNF425, ZNF445, ZNF467, ZNF473, ZNF512B, ZNF513, ZNF517, ZNF543, ZNF547, ZNF552, ZNF562, ZNF586, ZNF587B, ZNF597, ZNF607, ZNF608, ZNF614, ZNF619, ZNF621, ZNF623, ZNF629, ZNF649, ZNF658, ZNF688, ZNF7, ZNF747, ZNF750, ZNF75A, ZNF764, ZNF77, ZNF775, ZNF778, ZNF780B, ZNF784, ZNF79, ZNF8, ZNF805, ZNF830, ZNF837, ZNF865, ZNHIT2, ZNRF1, ZNRF2, ZSCAN20, ZSWIM1, ZSWIM6, ZUP1, ZXDA, ZXDB
Column: aging-16-205749-s006.xlsx-VA_vs_M-Unnamed_14

Genes (1029): ABCG1, ABCG4, ABHD17B, ABHD17C, ABHD2, ACBD3, ACKR4, ACTA1, ACTG1, ACTL10, ACTRT3, ACVR1B, ACVR2A, ADGRL2, ADM5, ADNP2, ADRA2B, ADRB1, AFF1, AHDC1, AIM2, AKAP10, AKAP5, AKR7L, ALKBH6, AMPD1, AMTN, AMZ1, ANKRD33B, ANKRD37, ANKRD50, ANKRD61, ANKS1A, ANPEP, APOE, APOM, APRT, ARGLU1, ARHGAP12, ARHGAP30, ARHGAP42, ARHGAP8, ARHGEF10, ARHGEF10L, ARHGEF26, ARID1A, ARID3A, ARID3B, ARID5B, ARK2C, ARL14, ARRDC3, ARRDC4, ART5, ASB2, ASB7, ASCL5, ASL, ASNS, ATF7IP, ATG14, ATL2, ATP12A, ATP1B1, ATP5PF, ATP6V1C2, ATXN1, AURKAIP1, AUTS2, B3GAT2, B4GALT5, B4GAT1, BACH1, BAG4, BAMBI, BARHL1, BAZ2A, BBC3, BBS1, BCL11A, BCL7A, BCL7C, BCL9, BCL9L, BCOR, BCORL1, BDKRB2, BDNF, BICRA, BLACAT1, BMPR1A, BMPR1B, BOLA3, BRD8, BRMS1, BSN, BTBD9, BTG2, BTN3A1, C10orf105, C11orf42, C11orf71, C12orf57, C1QTNF1, C1QTNF9B, C1orf122, C1orf50, C1orf53, C2CD4A, C2orf69, C6orf120, C6orf15, C6orf52, C8G, CAPN12, CARNS1, CASTOR2, CASZ1, CBFA2T2, CBX4, CCDC116, CCDC12, CCDC134, CCDC144A, CCDC62, CCDC71L, CCDC85B, CCDC86, CCL22, CCL4, CCN2, CCNA1, CCNG2, CCSAP, CCSER1, CD300A, CDC42SE2, CDK8, CDKL5, CDKN1B, CDRT4, CEACAM1, CEBPE, CELF1, CEP15, CERT1, CFAP184, CFAP276, CFAP46, CGB5, CGB8, CHAD, CHD2, CHIC1, CHKB, CHST6, CHST8, CIART, CIMAP2, CIMIP2A, CISD3, CISH, CLCF1, CLDN3, CMIP, CMTM1, CMTM4, CNBD2, CNEP1R1, CNN1, CNOT6L, CNTN4, COMTD1, COPS9, COX6B2, COXFA4L2, CPEB2, CPNE6, CPT1B, CPXM2, CREBZF, CRIP1, CRY2, CRYBG2, CSF2, CSNK1G1, CST6, CTDSP2, CTIF, CXCL10, CXCL2, CXCL3, CXCL6, CYCS, CYGB, CYP1A1, CYP1B1, CYP2A6, CYSRT1, CYTH1, CYTH3, DAAM1, DAB2IP, DACT1, DAGLA, DCHS1, DCP1A, DCUN1D3, DDIT4L, DDN, DDT, DDX47, DENND2C, DEPDC5, DGCR6L, DGKE, DHFR2, DIP2B, DISP3, DLGAP3, DLX6, DNAH17, DNAI1, DNAI2, DNAJB14, DNAJB5, DNAJC27, DNAJC3, DNAJC30, DNMT3A, DNMT3B, DOHH, DOP1A, DTX4, DUS3L, DUSP10, DYNLL1, EBLN2, EBNA1BP2, ECRG4, EDEM3, EEA1, EEIG2, EFHB, EFNA1, EFNA4, EGFL8, EGR1, EGR4, EIF4A1, ELAPOR1, ELK4, ELL2, EMC6, ENDOG, ENG, ENTPD7, EPHB3, EPPIN, ERBB3, ERICH6B, ERVW-1, ETAA1, ETV3, F8A2, FA2H, FAM117B, FAM174C, FAM219A, FAM222B, FAM43A, FAM53A, FAM76B, FARP1, FAT2, FAU, FBXL14, FBXL16, FBXL20, FBXO11, FBXO33, FBXO42, FBXO46, FBXW11, FBXW7, FCAMR, FCRLA, FDXACB1, FEM1C, FES, FFAR2, FGD2, FGD6, FGF11, FGF9, FGFBP3, FGL2, FHDC1, FHIP1A, FHIP2A, FMR1, FNBP1, FNDC3B, FOSL2, FOXD1, FOXJ3, FOXK1, FOXN3, FOXO1, FOXO6, FOXQ1, FRAT1, FRG2, FRG2B, FRMD6, FSD2, FTL, FZD8, FZD9, GAB1, GADD45GIP1, GALNT9, GARRE1, GATAD2B, GCLC, GCSAM, GDF9, GFOD1, GID4, GIGYF2, GIPR, GJB3, GJC1, GLCE, GLI2, GLI3, GLYCTK, GNAT1, GNE, GNG11, GOLGA2, GP1BA, GPAA1, GPD1, GPHN, GPIHBP1, GPR157, GPR173, GPR39, GPR63, GPRIN3, GPS2, GPX1, GRHL1, GRHL3, GRM2, GSDMB, GSTP1, GTF2H4, GTF2IRD1, GTF3C6, GXYLT1, H2AC12, H2AC14, H2AC16, H2AC18, H2AC20, H2AC4, H2AC8, H2AX, H2AZ1, H2BC13, H2BC26, H3C1, H3C10, H3C12, H3C13, H3C3, H3C6, H3C8, H4C11, H4C3, HAS1, HBEGF, HCFC1R1, HEG1, HERPUD1, HES1, HES5, HES6, HEXIM1, HEXIM2, HIC1, HIC2, HLA-DQA2, HMG20A, HMGXB4, HNF1B, HOXA1, HOXA11, HOXC5, HPD, HRH1, HYAL3, HYCC2, HYPK, IBA57, IDI2, IFI6, IFNLR1, IGFN1, IGIP, IGSF3, IGSF6, IL12RB2, IL13RA2, IL19, IL1B, IL33R, INAVA, INCENP, INO80D, INSIG2, IPMK, IPO4, IRF2, IRF2BPL, IRF7, IRF9, ISG15, ISL2, ITGA11, ITGAM, ITGAX, ITPA, ITPKB, JAG1, JAK3, JARID2, JMJD7-PLA2G4B, JOSD2, JPH1, KALRN, KANSL1, KANSL1L, KAT6A, KAT6B, KAZN, KCNAB1, KCNIP2, KCNK10, KCNK6, KCTD21, KDM5B, KIAA0513, KIAA1217, KIAA1671, KLF7, KLF8, KLHDC10, KLHL26, KLHL28, KLLN, KMT2A, KMT2C, KMT2D, KMT2E, KMT5C, KPLCE, KRT34, KRTAP21-2, KRTAP3-2, KRTAP4-12, KSR1, L3MBTL1, LAG3, LAGE3, LATS2, LBHD1, LCE1B, LCE1E, LDLR, LDLRAD3, LIAT1, LIFR, LIN54, LMBR1L, LMTK2, LPAR5, LPCAT1, LRP6, LRRC1, LRRC17, LRRC32, LRRC43, LRRC4B, LRRN4CL, LSM11, LTA, LTC4S, LUC7L3, LYPD2, LYSMD1, MAFA, MAGIX, MAML2, MAML3, MAMLD1, MAP1B, MAP1LC3A, MAP3K1, MAP3K21, MAP3K9, MAP4K3, MARK4, MAST3, MAST4, MATN4, MBNL2, MBOAT1, MCL1, MED13L, MEF2D, MEGF9, MEIS1, METRN, METTL27, MFHAS1, MGAT3, MGAT4A, MGRN1, MICAL2, MICAL3, MICOS13, MIDEAS, MIER2, MIER3, MIGA2, MINDY2, MISFA, MLLT10, MNT, MOB1B, MORC3, MPDU1, MPL, MPZL3, MRGPRF, MRPL23, MRPL51, MRPS12, MRPS18C, MRTFA, MRTFB, MSH5, MSL1, MSL2, MSL3B, MT-ND1, MTCL2, MTF1, MTHFR, MTMR3, MTMR4, MTUS1, MUC12, MVB12B, MXD1, MYL11, MYLIP, MYO18A, MYPN, NAPB, NCBP2L, NCKAP5L, NCOA3, NDE1, NDUFAF3, NDUFAF8, NDUFB11, NDUFB2, NDUFB9, NDUFC2, NDUFV2, NECTIN1, NECTIN3, NEDD9, NEURL1B, NFAT5, NFE2, NFIA, NHLH1, NHSL1, NKX3-1, NMB, NME1, NME2, NME9, NOC4L, NODAL, NOL12, NOTCH1, NPBWR1, NPIPB9, NPPC, NR1I3, NR3C1, NRARP, NT5DC4, NUAK2, NUP210L, NWD2, OGFOD2, OSBPL7, OTOP2, OTUD3, OTUD7B, OTULIN, P2RY2, PABPC4L, PAG1, PAGE2, PANK3, PAPOLG, PAQR7, PARD6B, PBX2, PCDH10, PDE7A, PDF, PDIK1L, PDP2, PEAK1, PER2, PEX12, PEX39, PGPEP1, PGRMC2, PHACTR4, PHF12, PHLDA2, PHLPP2, PHYHIP, PIAS1, PIK3R1, PIKFYVE, PILRB, PIP4P1, PJA2, PKD2L2, PLA2G3, PLA2G4B, PLA2G4D, PLEKHA5, PLEKHF2, PLEKHG6, PLEKHM3, PMAIP1, PNISR, POGZ, POLE4, POU2F1, POU2F3, POU3F1, PP2D1, PPARGC1A, PPARGC1B, PPIAP40, PPM1B, PPP1R14B, PPP1R15B, PPP2R3A, PPP4R2, PRAG1, PRDX4, PRELID1, PRICKLE2, PRKAB2, PRR15L, PRR20G, PRRG1, PRSS41, PRSS57, PSD2, PSG11, PSG2, PTAR1, PTCH1, PTPRS, PUM1, PUM2, PUS10, PWP2, PXMP2, RAB11FIP1, RAB11FIP4, RAB14, RAB33B, RAB37, RAB40C, RAB42, RAB4B, RAD54L2, RALGDS, RAP2A, RAPGEF2, RAPGEFL1, RASA2, RASA4, RASA4B, RASD1, RASGRP1, RASL11A, RBM20, RBM8A, RBMS1, RBP3, RBP5, RBPJ, RC3H1, RCOR1, REL, RELL1, RELN, REX1BD, RFPL4A, RFX7, RGL4, RGMA, RGS2, RHOB, RIBC2, RIC1, RIPK4, RNASEH2C, RND1, RNF152, RNF168, RNF19A, RNF223, RPL35, RPL6, RPP25L, RPS15, RPS19, RRAD, RREB1, RRP15, RRS1, RSBN1, RSBN1L, RSKR, RTN4RL1, RXYLT1, S100A11, S100A12, S100P, S1PR2, SACK1B, SACK1F, SAPCD1, SASS6, SATB1, SATB2, SCAND1, SCAND3, SCHIP1, SCN2B, SDC3, SDK2, SECISBP2L, SELENOH, SELPLG, SEMA3G, SEMA4C, SEMA6D, SEMG1, SERPINA3, SERTAD2, SESN3, SETBP1, SETD5, SFPQ, SFRP5, SFSWAP, SFTPD, SGMS1, SGMS2, SGSM3, SHC3, SHISA2, SIN3A, SIPA1L3, SIRPB1, SKA3, SLC10A3, SLC10A6, SLC16A4, SLC17A5, SLC17A9, SLC22A11, SLC22A23, SLC25A12, SLC25A25, SLC25A29, SLC2A12, SLC34A3, SLC35G6, SLC39A1, SLC39A4, SLC45A4, SLC5A3, SLC60A1, SLC9A4, SLC9A6, SLIRP, SMAD5, SMARCE1, SMIM10L2A, SMIM10L2B, SMIM22, SMTNL1, SMURF1, SNAI1, SNN, SNRK, SNX30, SOAT2, SOCS1, SOX15, SOX2, SP1, SP4, SPATA7, SPDYA, SPEF1, SPEN, SPIN4, SPNS1, SPRED2, SPRR3, SPRYD4, SPSB1, SPTLC2, SRGAP2B, SRGAP3, SS18L1, ST3GAL1, ST6GALNAC6, STAG3, STARD13, STK35, STK4, STON1, STPG3, STRADA, STRC, STRN, STX1B, SUFU, SURF2, SUSD3, SYBU, SYT14, TADA1, TAF7, TAF8, TAF9, TAFA2, TAGLN3, TAOK1, TAX1BP3, TBC1D10C, TBC1D12, TBC1D22B, TBX3, TCERG1L, TCF20, TCF7L1, TCF7L2, TET2, TEX29, TEX52, TEX54, TGFBR3, THAP2, THAP3, THOC6, THPO, TIGD6, TIMM13, TINCR, TIPE1, TIPIN, TJP2, TLCD1, TLE3, TLK1, TMEM131L, TMEM158, TMEM160, TMEM179B, TMEM208, TMEM238, TMEM92, TMPRSS11A, TNFRSF21, TNS1, TNXB, TOM1L2, TP53INP1, TP63, TP73, TPGS1, TPPP, TRAF6, TRAM2, TRERF1, TRIM28, TRIM38, TRNP1, TRPS1, TRPV2, TSHZ1, TSPAN14, TSPO, TSSK3, TTBK2, TTLL11, TTLL3, TUFT1, TULP4, UBE2G1, UBL5, UBN2, UBOX5, UBXN11, UBXN7, UGT1A7, ULK1, UMODL1, UNC79, UPK1B, UQCRQ, USP17L2, USP2, USP37, USP49, USPL1, VANGL2, VASN, VAV3, VDR, VEZF1, VGF, VGLL3, VLDLR, VWA3A, WDR37, WDR86, WDR97, WEE1, WFDC3, WIPI1, WNK2, WNT5A, WNT9A, WSCD2, XYLT2, YIF1A, ZBTB11, ZBTB3, ZBTB32, ZBTB34, ZBTB37, ZBTB4, ZBTB43, ZBTB5, ZBTB7B, ZC3H11B, ZDHHC11B, ZFC3H1, ZFHX3, ZFYVE1, ZKSCAN8, ZMIZ1, ZMYND15, ZMYND8, ZNF141, ZNF148, ZNF182, ZNF217, ZNF230, ZNF280C, ZNF284, ZNF296, ZNF407, ZNF431, ZNF436, ZNF439, ZNF440, ZNF441, ZNF449, ZNF467, ZNF480, ZNF485, ZNF500, ZNF516, ZNF526, ZNF529, ZNF555, ZNF572, ZNF585A, ZNF609, ZNF618, ZNF627, ZNF678, ZNF680, ZNF695, ZNF697, ZNF703, ZNF714, ZNF791, ZNF823, ZNF827, ZNRF3, ZSWIM6, ZUP1, ZYG11B
Column: aging-16-205749-s007.xlsx-Sheet1-Supplementary_Table_7_Gene_expression_of_retinol_synergistic_ferulic_acid_in_HaCaT_cells_at_Venn_plots

Paper: PMC11087097 (part 2 of 3)
